Source: Rummagene, which extracts columns of genes from supplementary tables. Genes are given as human symbols even where the study used another organism, and not in the table's order.

Genes (763): A2ML1, ABCB9, ABCC8, ABCG1, ABHD15, ACOT1, ACOT13, ACOT9, ACTA1, ADAMTS14, ADAMTS2, ADAMTSL3, ADAMTSL4, ADAP2, ADARB2, ADAT3, ADCK1, ADCY7, ADGRF5, ADGRG5, ADH4, ADI1, ADRA1D, AFAP1L2, AGAP9, AGMO, AHI1, AIRE, AK5, AKAP3, ALCAM, ALDH1A3, ALOX5, AMBP, AMIGO1, AMOT, ANAPC5, ANGPTL7, ANK1, ANKRD30B, ANKS4B, ANP32B, APOC1, APOE, ARC, ARHGAP29, ARHGAP33, ARHGAP8, ARHGEF37, ARHGEF5, ARHGEF6, ARK2C, ARL17B, ARL4A, ARMC12, ARMH1, ARV1, ASAP2, ATOSA, ATXN1, ATXN7L1, AVEN, B3GALT1, BBOF1, BBX, BCHE, BCL6, BCORL1, BGN, BOLA2B, BPHL, BTBD17, C16orf89, C1QL3, C1orf167, C5, C8orf82, CA10, CACNA1C, CALCRL, CAPG, CAPRIN2, CASP7, CBLN1, CBLN3, CCDC191, CCDC32, CCDC68, CCDC69, CCDC78, CCKBR, CCSAP, CD151, CD7, CD70, CD83, CD8A, CDH10, CDH11, CDH15, CDH20, CDH8, CDHR1, CDKN1C, CEACAM7, CENPU, CEP112, CEP290, CERS1, CES1, CFAP210, CFAP263, CFAP43, CFAP90, CFTR, CHADL, CHCHD2, CHL1, CHMP3, CHODL, CHRNA4, CLCN6, CLCN7, CLIC6, CNKSR3, CNPY3, CNRIP1, CNTN1, CNTN4, CNTNAP3, CNTNAP3C, COBL, COL22A1, COL4A4, COL6A3, COLEC12, COMMD10, CORO2A, CPNE7, CPO, CPT1A, CPT1C, CRADD, CRIP2, CRLF1, CRTC1, CRYGN, CTAGE15, CTAGE4, CXCL11, CXXC4, CYB561D2, CYP4V2, DACT3, DAPP1, DCN, DDHD2, DDX28, DDX3Y, DDX51, DDX60, DENND6B, DHDH, DHPS, DHRS13, DISP2, DLEU7, DLL1, DMD, DNAH1, DNAH5, DNAH6, DNAI3, DOCK8, DOK1, DPEP3, DPP4, DPPA3, DPY19L2, DUS3L, ECD, EEF1A2, EFHC1, EGFL6, EHHADH, EIF1AY, EIF4E1B, EIF5B, ELAPOR2, ELFN1, ELK3, ELOVL4, EMILIN1, EMP3, ENO4, EPHA7, EPSTI1, ERBB2, ERBB4, ETFRF1, ETV3L, EXOC3L1, EXPH5, EYA4, F11, FAAH, FAAP24, FAM133A, FBN2, FBXL16, FGD5, FGF17, FGF19, FGF20, FGF9, FGFBP3, FGFRL1, FIBCD1, FKBP7, FLACC1, FLI1, FOLH1, FOS, FOXD3, FOXG1, FREM1, FRMD1, FRMPD3, FRMPD4, FSIP2, FYB2, GAB2, GAB4, GABRA2, GABRG3, GABRP, GAL3ST3, GALNT18, GAP43, GARIN1B, GAS7, GATA5, GBP2, GBP3, GDPD3, GLB1L3, GNB3, GOLGA4, GOLGA8T, GOLGB1, GPR156, GPR162, GPR17, GPR39, GRIN2A, GSTA1, GSTM1, GSTM3, GTPBP6, H1-2, H2AC25, H2AC6, H2AC8, H2AP, H2BC11, H2BC12, H2BC17, H2BC5, H4C6, H4C8, HAS3, HCLS1, HCN1, HDHD5, HENMT1, HEPH, HERC3, HES4, HESX1, HEY2, HLA-DOA, HLA-DPA1, HLA-DPB1, HLA-DQA1, HLA-DQB1, HLA-DRB5, HMCN1, HMGA2, HPDL, HS3ST3B1, HSD3B7, HSH2D, HSPA2, HTRA4, HYDIN, ICOSLG, ID3, IFI27, IFITM1, IFT88, IGFBP5, IGSF11, IL1RAP, IL4R, INPP4B, INSIG1, INSL3, IRAG1, IRAK1, IRAK4, IRF5, ISLR2, IZUMO1, KANK4, KCNAB1, KCNC4, KCNH3, KCNH5, KCNJ12, KCNQ5, KCTD16, KDM4C, KDM5D, KDR, KIAA0319, KIAA1210, KIF25, KIF26A, KIF3A, KLK5, KLK8, KLKB1, L1CAM, LAMA1, LAPTM4B, LBHD2, LDLRAD2, LDOC1, LGALS7, LGI4, LIG4, LIM2, LIPG, LMO7, LMX1B, LNP1, LOXL3, LOXL4, LPCAT3, LRAT, LRATD1, LRFN5, LRPAP1, LRRC14B, LRRC23, LRRC74B, LRRC8A, LRRIQ1, LRRIQ3, LRRN4, LSR, LYST, LYZ, MAB21L4, MAFB, MANEA, MAP3K13, MAPK11, MAPK12, MAPK3, MAPT, MARCHF1, MATCAP2, MATN3, MDGA1, MECR, MED16, MEF2C, METRNL, METTL1, MFSD2A, MGAT4C, MLLT3, MMP17, MMP7, MMRN1, MOCOS, MOGAT3, MOV10, MPPED2, MROH5, MROH6, MUC20, MUC4, MUCL3, MXI1, MXRA5, MYCN, MYEOV, MYH11, MYOM1, NAA40, NAAA, NABP1, NABP2, NAPRT, NBPF3, NDRG4, NDUFAF8, NEB, NEFL, NEK11, NELL2, NEU1, NFIA, NFIX, NFKBIB, NGFR, NHS, NID1, NIPA1, NKX2-6, NLGN4Y, NLRP10, NMB, NMNAT1, NOMO3, NOXRED1, NPAS3, NPIPA1, NPIPB15, NPIPB5, NPTXR, NPY1R, NR2C2AP, NRXN3, NUBPL, OCA2, OLFM1, ONECUT2, OPRL1, OR13A1, OR2A7, OR2B6, OR7D2, OSBPL9, OSGIN1, P3H3, PABPC5, PAPPA2, PAXX, PCDH1, PCDH11Y, PCDH19, PCDHA11, PCDHA13, PCDHA4, PCDHA5, PCDHA6, PCDHA7, PCDHA9, PCDHB8, PCGF1, PDE10A, PDE2A, PDE3A, PDE4B, PDIA2, PDPR, PDZD4, PEG3, PEPD, PER3, PEX5L, PGR, PHF3, PIBF1, PITX2, PKHD1L1, PKIA, PKIB, PKM, PKP3, PLA2G10, PLA2G3, PLAAT5, PLCB1, PLCB2, PLCE1, PLD1, PLD5, PLEKHA2, PLEKHA7, PLEKHG4B, PLEKHG5, PLOD2, PLPP2, PLVAP, PLXND1, PNMA6A, PNMA8B, PNMT, PNPLA3, POLR2J3, POLR3G, PON1, POU6F2, PPARGC1A, PPM1F, PPP1R1C, PPP2R2C, PRDM6, PRELID3A, PRKCH, PRKG2, PRPF3, PRRT4, PRSS35, PSORS1C1, PSORS1C2, PTCH1, PTCHD1, PTGR3, PTPN6, PTPRN, PYGL, QTRT1, RAB17, RAB39B, RAB9B, RAD51C, RAI2, RALGAPA2, RARRES2, RASA4, RASAL1, RASEF, RBM44, RCAN2, RCAN3, RDH13, RDM1, REEP4, REX1BD, RFLNB, RFPL3, RFTN2, RGPD1, RGPD2, RGS10, RGS14, RHBDD3, RIPOR1, RIPOR3, RIT2, RNF112, RNF128, RNF19B, RNF212, RNF39, ROR2, RPL17, RPP40, RPS28, RPS4Y1, RPS6KA3, RRAGD, RTL9, RTN4R, RUMY3, RXFP1, RYR1, S100Z, S1PR5, SAMD4A, SCAND1, SCG2, SCN9A, SCRN3, SDCCAG8, SEMA4B, SERPINB5, SERPINB7, SERPINC1, SERTAD1, SESN1, SETMAR, SFRP4, SFXN2, SGK1, SH2B2, SHISA6, SHROOM4, SIAE, SIRT3, SIX6, SLC1A2, SLC1A6, SLC24A3, SLC26A11, SLC27A2, SLC2A8, SLC35A1, SLC36A2, SLC49A3, SLC5A11, SLC7A4, SLC7A8, SLC9B2, SLCO1A2, SLCO1B1, SLIT3, SLITRK2, SLITRK4, SLITRK6, SMIM20, SMPDL3A, SOCS2, SPAG6, SPDYE21, SPIN2A, SPMIP2, SPOCK2, SPON1, SPON2, SREBF1, SRR, SRY, ST7L, ST8SIA6, STARD5, STC1, STMN2, STYXL1, SULF1, SURF1, SYN1, SYNE4, SYNGR3, SYT11, SYT16, SYT4, TACC1, TACC2, TAFA5, TBL1Y, TBX5, TCFL5, TEKT3, TEX13B, TFCP2L1, THEM4, THNSL2, THOC3, THSD7B, TIAM2, TIGAR, TLCD1, TMBIM4, TMCC3, TMEM126A, TMEM126B, TMEM132A, TMEM135, TMEM17, TMEM176B, TMEM187, TMEM200B, TMEM266, TMPRSS2, TMSB4Y, TMTC1, TNFRSF11A, TNFSF4, TNFSF9, TNS3, TPGS1, TPRA1, TRAF4, TRAPPC4, TRIM4, TRIM61, TROAP, TRPC6, TSHZ3, TSPAN4, TSPAN7, TTBK1, TTC3, TTC32, TTLL9, TXLNB, TXNL4A, TXNRD2, U2AF1, UACA, UFSP1, UGGT2, UNC5B, UNKL, UQCC5, USH1G, USP45, USP9Y, UTY, UVRAG, VANGL1, VENTX, VIL1, VMO1, VWA1, VWDE, WARS2, WDR18, WDR31, WDR86, WDR90, WFDC2, WIPI1, WNT7A, WNT7B, WWP2, XKR5, XKR9, XPNPEP3, ZBED2, ZC3H6, ZDHHC11B, ZDHHC15, ZFPM2, ZFY, ZIC1, ZIC2, ZIC4, ZMYND12, ZNF100, ZNF138, ZNF185, ZNF208, ZNF257, ZNF280A, ZNF284, ZNF396, ZNF429, ZNF471, ZNF486, ZNF492, ZNF493, ZNF506, ZNF518B, ZNF559, ZNF559-ZNF177, ZNF667, ZNF682, ZNF728, ZNF729, ZNF730, ZNF784, ZNF90, ZNF98, ZNF99, ZNHIT2, ZSCAN10
Column: pone.0233582.s001.xlsx-Fig_2B-Data_generated_from_DESeq2_analysis_of_the_RNA-Seq_data_available_in_Gene_Expression_Omnibus_GEO_under_accession_number_GSE149369; pone.0233582.s002.xlsx-iPSC_DEGs-Unnamed_1
Caption: and/or analysed during the current study can be found in the S1 File and **S1 Data**  (XLSX)  Click here for additional data file

Genes (11): AXIN2, FOXD3, MSX1, MSX2, NR2F1, PAX3, PAX7, SNAI2, SOX10, TFAP2A, ZIC1
Column: pone.0233582.s001.xlsx-Fig_4C-Data_generated_from_DESeq2_analysis_of_the_RNA-Seq_data_available_in_Gene_Expression_Omnibus_GEO_under_accession_number_GSE149369
Caption: and/or analysed during the current study can be found in the S1 File and **S1 Data**  (XLSX)  Click here for additional data file

Genes (7): CDH1, CDH2, FOXC2, OCLN, SOX10, VIM, ZEB1
Column: pone.0233582.s001.xlsx-Fig_7C-Data_generated_from_DESeq2_analysis_of_the_RNA-Seq_data_available_in_Gene_Expression_Omnibus_GEO_under_accession_number_GSE149369
Caption: and/or analysed during the current study can be found in the S1 File and **S1 Data**  (XLSX)  Click here for additional data file

Genes (1996): AAAS, AARSD1, AASDHPPT, AASS, AATF, ABCD4, ABCE1, ABCF1, ABHD12, ABI2, ABL1, ABRACL, ACAA2, ACACA, ACBD6, ACO2, ACOT9, ACP1, ACTA2, ACTB, ACTG1, ACTL6A, ACTN4, ACTR10, ADAM10, ADGRA3, ADI1, ADIPOR1, ADNP, ADRM1, ADSS2, AEN, AGPAT1, AGTRAP, AHCY, AHNAK, AHSA1, AIF1L, AIFM1, AIMP2, AJUBA, AK6, AKAP12, AKIRIN1, AKIRIN2, AKR1B1, ALCAM, ALDH18A1, ALDH2, ALDH7A1, ALKBH7, AMZ2, ANAPC1, ANAPC16, ANAPC5, ANKHD1, ANKRD10, ANP32A, ANP32B, ANP32E, ANXA1, ANXA11, ANXA3, ANXA5, ANXA6, ANXA7, AP1S1, AP2B1, AP2M1, AP3S1, AP3S2, AP5M1, APBB2, APEX1, APH1A, APMAP, APOE, APP, AQR, ARCN1, ARF1, ARF3, ARF4, ARF5, ARG2, ARGLU1, ARHGAP11A, ARHGAP5, ARHGDIA, ARHGEF2, ARID1A, ARID3A, ARIH1, ARL1, ARL2, ARL5A, ARL6IP1, ARMC10, ARMC6, ARMCX2, ARMCX3, ARMCX6, ARPC1A, ARPC2, ARPC3, ARPC5, ARPC5L, ARRB2, ASAH1, ASAP1, ASCC3, ASNS, ASNSD1, ASRGL1, ATF1, ATF3, ATG12, ATG5, ATIC, ATMIN, ATOX1, ATP1A1, ATP1B3, ATP2A2, ATP6AP1, ATP6V0B, ATP6V0C, ATP6V0D1, ATP6V0E1, ATP6V1B2, ATP6V1C1, ATP6V1D, ATP6V1E1, ATP6V1G1, ATP6V1H, ATXN10, AURKB, AXIN2, AZI2, AZIN1, B4GALT5, BABAM1, BANF1, BAP1, BAX, BAZ1B, BCAS2, BCAT1, BCCIP, BCL2L1, BDH2, BEX1, BEX4, BFAR, BIRC5, BLMH, BLOC1S2, BLTP2, BOLA3, BOP1, BRD2, BRK1, BRMS1, BTBD3, BTF3L4, BUB3, BUD31, BZW1, BZW2, C11orf58, C12orf57, C18orf21, C19orf53, C1QBP, C1orf52, C5orf15, C6orf62, CALM1, CALM2, CAND1, CAPG, CAPN2, CAPRIN1, CAPZA1, CAPZA2, CAPZB, CARHSP1, CASC3, CASP6, CBR1, CBX1, CBX3, CBX5, CCAR1, CCDC124, CCDC137, CCDC167, CCDC25, CCDC43, CCDC47, CCDC50, CCDC59, CCDC85C, CCDC86, CCNA2, CCNB1, CCNB2, CCNC, CCNH, CCNI, CCNK, CCNY, CCT2, CCT3, CCT4, CCT5, CCT6A, CCT7, CCT8, CD164, CD276, CD2BP2, CD320, CD9, CD99, CDC123, CDC16, CDC20, CDC23, CDC26, CDC27, CDC34, CDC37, CDC42BPB, CDC42SE1, CDC50A, CDC6, CDCA5, CDCA7, CDCA8, CDH1, CDH2, CDH3, CDIPT, CDK16, CDK2, CDK2AP1, CDK4, CDK5RAP1, CDK7, CDKN3, CDYL, CEBPZ, CENPA, CENPF, CENPH, CEP170, CEP20, CEP57, CEP95, CERS4, CFAP20, CFAP68, CFDP1, CFL1, CGGBP1, CHAF1A, CHCHD1, CHCHD2, CHCHD3, CHD1L, CHD7, CHLSN, CHMP1A, CHMP2B, CHMP3, CHMP4B, CHMP5, CHMP7, CHORDC1, CHP1, CHTOP, CIAPIN1, CINP, CISD1, CISD2, CIZ1, CKAP2, CKB, CKS1B, CKS2, CLDN10, CLDN7, CLIC4, CLK1, CLN6, CLPTM1, CLPTM1L, CLPX, CLTA, CMAS, CMSS1, CMTM3, CMTM6, CNIH1, CNN1, CNN2, CNN3, CNOT11, CNOT12, CNOT3, CNOT7, CNP, CNPY2, CNTNAP2, COL4A1, COL5A2, COMMD2, COMMD9, COPB2, COPG1, COPG2, COPRS, COPS2, COPS3, COPS4, COPS5, COPS6, COPS8, COPZ1, COQ5, CORO1B, COX16, COX20, COX5A, COX6A1, COX6C, COX7A2L, COX7C, COXFA4, CPD, CPE, CPSF1, CPSF3, CPSF4, CPSF6, CPVL, CRABP1, CRABP2, CREB1, CRIPTO, CRISPLD1, CRK, CRKL, CRYZ, CS, CSDE1, CSE1L, CSNK1G2, CSNK2A1, CSNK2A2, CSRP1, CSRP2, CST3, CSTF3, CTBP2, CTCF, CTDNEP1, CTDSP2, CTDSPL2, CTNNAL1, CTNNBIP1, CTNNBL1, CTPS2, CTSB, CTSC, CTSD, CTSL, CTSV, CTSZ, CUL1, CUL3, CUL4A, CWC15, CWC27, CYB5A, CYB5R3, CYBA, CYC1, CYFIP1, CYP51A1, DAD1, DAPK3, DARS1, DAXX, DBF4, DCAF13, DCAF7, DCBLD2, DCP2, DCPH1, DCTN3, DCTN5, DCTN6, DCUN1D5, DDA1, DDAH2, DDIT4, DDX1, DDX18, DDX19A, DDX21, DDX23, DDX24, DDX39B, DDX41, DDX46, DDX47, DDX50, DDX6, DECR1, DEGS1, DEK, DENND5A, DENR, DEPDC1B, DERL1, DERL2, DESI2, DGUOK, DHCR24, DHFR, DHTKD1, DHX15, DHX30, DHX36, DHX40, DHX9, DIAPH1, DIS3, DKC1, DLD, DLST, DNAJA1, DNAJA2, DNAJA3, DNAJB1, DNAJB6, DNAJC11, DNAJC17, DNAJC19, DNAJC2, DNAJC21, DNAJC7, DNAJC8, DNTTIP2, DPF2, DPY30, DPYSL3, DR1, DSG2, DSP, DSTN, DTWD1, DTYMK, DUT, DVL2, DYNC1H1, DYNC1LI1, DYNC1LI2, DYNLL1, DYNLL2, DYNLT1, E2F4, E2F5, EBP, ECH1, ECHDC1, ECHS1, ECI1, EDF1, EEF1A1, EEF1B2, EEF1E1, EEF1G, EEF2, EFTUD2, EGLN2, EI24, EIF1, EIF1AX, EIF1B, EIF2AK1, EIF2B2, EIF2S1, EIF2S2, EIF2S3, EIF3A, EIF3B, EIF3D, EIF3F, EIF3G, EIF3H, EIF3J, EIF3L, EIF3M, EIF4A3, EIF4E2, EIF4EBP1, EIF4EBP2, EIF5, EIF5A, EIF5B, ELAC2, ELAVL1, ELP6, EMC2, EMC4, EMC7, EMC8, ENOPH1, ENY2, EP300, EPAS1, EPHB4, EPRS1, ERAL1, ERGIC1, ERGIC2, ERH, ERP29, ESD, ETF1, ETFA, EVL, EXOC5, EXOSC10, EXOSC2, EXOSC3, EZR, F11R, FABP5, FADS2, FAF1, FAM162A, FAM168B, FAM171A1, FAM204A, FAM234A, FAM32A, FAM3C, FAM50A, FAR1, FARSA, FASN, FASTKD1, FASTKD2, FASTKD4, FAT1, FAU, FBL, FBLN1, FBXO22, FBXO28, FBXO5, FBXO7, FBXW2, FCF1, FDFT1, FERMT2, FIP1L1, FKBP1B, FKBP2, FKBP3, FKBP4, FKBP8, FLOT1, FLOT2, FNTA, FRG1, FSCN1, FST, FSTL1, FTH1, FTL, FTO, FTSJ3, FUBP3, FUNDC2, FYN, G2E3, G3BP1, GABARAP, GABARAPL1, GABARAPL2, GADD45A, GANAB, GAPDH, GAR1, GART, GBA2, GCA, GCLC, GCN1, GDE1, GDI1, GDI2, GFER, GFUS, GGA2, GGCT, GGH, GGNBP2, GHITM, GINS1, GIPC1, GJC1, GLB1, GLMP, GLO1, GLRX3, GLUD1, GLYR1, GMFB, GMNN, GMPS, GNA13, GNAI2, GNB1, GNG5, GNL2, GNL3, GNPAT, GNPNAT1, GOLM1, GOLPH3, GOLT1B, GORASP2, GOT1, GOT2, GPBP1, GPBP1L1, GPI, GPN3, GPRC5B, GPX8, GRB2, GRHPR, GRINA, GRPEL1, GRSF1, GSK3A, GSPT1, GSTA4, GSTK1, GSTO1, GSTZ1, GTF2A2, GTF2F1, GTF2F2, GTF2H3, GTF2H4, GTF3C1, GTF3C6, GTPBP4, GULP1, H2AZ1, H3-3B, HACD3, HADHA, HADHB, HARS1, HAT1, HAUS1, HAUS2, HAUS6, HCCS, HDAC1, HDAC2, HDAC3, HDGF, HEATR1, HEBP1, HECTD1, HELLS, HERPUD1, HEXB, HGS, HIF1A, HJURP, HMCES, HMG20A, HMG20B, HMGB1, HMGB3, HMGCR, HMGCS1, HMGN1, HMGN2, HMMR, HMOX2, HNRNPAB, HNRNPK, HNRNPLL, HNRNPR, HNRNPU, HPRT1, HPS1, HRAS, HSD17B12, HSF1, HSP90AB1, HSP90B1, HSPA14, HSPA4, HSPA5, HSPA8, HSPA9, HSPB1, HSPD1, HSPE1, HTATSF1, HUWE1, HYAL2, IARS2, ICMT, ID2, ID3, IDH3B, IFT57, IGBP1, IGDCC3, IGF2BP1, IGF2BP3, IGFBP2, IGFBP3, IGFBP4, IGFBPL1, IK, ILF2, IMPA2, INPPL1, INTS13, IP6K2, IPO7, IPO9, IQCB1, IQGAP1, IREB2, IRX2, ISCA1, ISOC2, ITGA6, ITGAE, ITGB1, ITGB5, ITM2B, ITM2C, ITSN1, IWS1, JARID2, JMJD1C, JTB, KAT7, KAT8, KATNBL1, KCMF1, KCTD10, KDELR1, KDELR2, KDM2B, KDM3B, KGD4, KHDRBS1, KHDRBS3, KIAA1143, KIAA1191, KIF11, KIF1C, KIF20A, KIF2C, KIF5B, KIFC1, KLHDC2, KLHDC3, KLHL23, KLHL7, KNTC1, KPNA1, KPNA2, KPNA4, KPNB1, KRR1, KRT18, KRT19, KXD1, L1TD1, LAMA1, LAMB1, LAMC1, LAMP1, LAMTOR1, LAMTOR3, LAPTM4A, LARS1, LASP1, LBR, LCMT1, LDAH, LDHA, LEMD2, LEPROT, LGMN, LIG1, LIN28A, LIN28B, LLPH, LMAN1, LMAN2, LMNA, LMNB1, LMNB2, LMO4, LOC102724594, LONRF1, LPCAT1, LRPAP1, LRPPRC, LRRC42, LRRC47, LRRC59, LRRC8D, LSG1, LSM1, LSM14B, LSM5, LSM6, LSM7, LSM8, LTA4H, LTV1, LUC7L2, LUC7L3, LY6E, LYAR, LYN, LYPLA1, LYPLA2, LZIC, M6PR, MACROH2A2, MAD2L1, MAD2L2, MAEA, MAGED2, MAGOH, MAGOHB, MAK16, MAP1B, MAP3K7, MAPK1IP1L, MAPK3, MAPKAPK3, MAPRE1, MAT2A, MAT2B, MAZ, MBD3, MBOAT7, MCCC2, MCL1, MCM2, MCM3AP, MCM4, MCM5, MCM6, MCRS1, MCTS1, MDH1, MDH2, ME2, MED1, MED21, MED24, MED28, MEIS2, METAP1, METAP2, METTL14, METTL5, METTL9, MFAP1, MFGE8, MGAT4B, MGST1, MGST3, MIA3, MICU2, MIIP, MIS18A, MIS18BP1, MIX23, MKRN1, MMADHC, MMP14, MMP2, MNAT1, MOB1A, MOB4, MOCS2, MORF4L2, MPC2, MPDU1, MPHOSPH10, MPHOSPH6, MPV17, MRPL1, MRPL10, MRPL11, MRPL12, MRPL14, MRPL16, MRPL18, MRPL19, MRPL2, MRPL20, MRPL21, MRPL22, MRPL23, MRPL27, MRPL3, MRPL30, MRPL32, MRPL35, MRPL45, MRPL51, MRPL52, MRPL54, MRPL55, MRPL9, MRPS14, MRPS16, MRPS18B, MRPS2, MRPS23, MRPS24, MRPS25, MRPS26, MRPS28, MRPS30, MRPS33, MRPS5, MRPS6, MRPS7, MRPS9, MRTO4, MSMO1, MSN, MTA1, MTA2, MTAP, MTCH2, MTDH, MTERF4, MTF2, MTFP1, MTG1, MTHFD2, MTPN, MVD, MYADM, MYBL2, MYCBP, MYCN, MYG1, MYL9, MYO10, MZT2A, NAA10, NAA15, NAA50, NAA60, NABP2, NACC1, NAE1, NAMPT, NANS, NAPA, NARF, NARS1, NARS2, NASP, NAT10, NAXE, NCAPD2, NCAPG, NCAPH, NCAPH2, NCBP1, NCKAP1, NCLN, NDC80, NDUFA1, NDUFA10, NDUFA12, NDUFA13, NDUFA5, NDUFA8, NDUFA9, NDUFAB1, NDUFAF2, NDUFAF4, NDUFB10, NDUFB3, NDUFB4, NDUFB5, NDUFB6, NDUFB7, NDUFB8, NDUFB9, NDUFC1, NDUFC2, NDUFS3, NDUFS4, NDUFS5, NDUFS7, NDUFS8, NDUFV2, NECAP2, NECTIN1, NECTIN2, NEDD8, NEK2, NELFE, NEMF, NES, NET1, NFE2L1, NFE2L2, NFYB, NGDN, NHERF1, NIFK, NIP7, NISCH, NKIRAS2, NLN, NMT1, NNAT, NOAZFP, NOB1, NOC2L, NOL11, NOL7, NOMO1, NOP14, NOP56, NOP58, NOPCHAP1, NPLOC4, NQO1, NR2C1, NR6A1, NRAS, NRBP1, NSA2, NSD2, NSD3, NSDHL, NSL1, NSMCE2, NSMCE4A, NSUN2, NT5C, NT5DC1, NT5DC2, NTAN1, NUBP1, NUCB1, NUCKS1, NUCLEOLIN, NUDC, NUDCD1, NUDCD2, NUDCD3, NUDT15, NUDT21, NUDT4, NUDT5, NUFIP2, NUP107, NUP133, NUP155, NUP188, NUP205, NUP37, NUP43, NUP50, NUP85, NUP93, NUP98, NUS1, NUSAP1, NUTF2, NVL, NXF1, NXN, ODC1, OGDH, OLA1, OLFML3, ORC2, ORC6, ORMDL3, OS9, OSGEP, OST4, OSTC, OXSR1, P3H2, P4HB, PA2G4, PABPC1, PACSIN2, PAF1, PAFAH1B1, PAFAH1B2, PAGR1, PAIP1, PAIP2, PAK1IP1, PAK2, PALLD, PAM16, PANK3, PAPSS1, PARK7, PARP1, PATZ1, PAWR, PAXBP1, PBX2, PCCA, PCCB, PCGF2, PCLAF, PCNX4, PCOLCE2, PDAP1, PDCD10, PDCD11, PDCD4, PDCD5, PDCL3, PDHB, PDIA3, PDIA5, PDLIM1, PDLIM5, PDLIM7, PDS5A, PDS5B, PDXK, PEBP1, PEF1, PEPD, PES1, PEX2, PFAS, PFDN2, PFDN4, PFDN5, PFKL, PFKP, PGAM1, PGAM5, PGD, PGK1, PGLS, PGM3, PGRMC1, PHAX, PHC1, PHF10, PHF20, PHF23, PHF5A, PIH1D1, PIM1, PIP4K2A, PIP5K1A, PITHD1, PKDCC, PKIB, PKM, PLEKHO1, PLIN2, PLIN3, PLK1, PLK2, PLK4, PLOD1, PLRG1, PLSCR1, PLTP, PMPCA, PMPCB, PNN, PNO1, PNRC2, PODXL, POLA2, POLDIP2, POLDIP3, POLE3, POLR1C, POLR2B, POLR2C, POLR2D, POLR2F, POLR2I, POLR2K, POLR3D, POLR3E, POLR3G, POMP, POP4, POR, POU5F1, PPA1, PPAN, PPAT, PPCS, PPDPF, PPIA, PPID, PPIF, PPIG, PPIH, PPIL1, PPIL3, PPM1A, PPM1B, PPM1G, PPME1, PPP1CA, PPP1CB, PPP1R12A, PPP1R14B, PPP1R7, PPP1R8, PPP2CA, PPP2CB, PPP2R1A, PPP2R5D, PPP2R5E, PPP3R1, PPP4C, PPWD1, PRC1, PRCC, PRCP, PRDX1, PRDX2, PRDX3, PRDX4, PRDX5, PRDX6, PREB, PRELID1, PRELID3B, PRIM1, PRIM2, PRKCI, PRKRA, PRMT2, PROSER1, PRP4K, PRPF19, PRPF3, PRPF31, PRPF38A, PRPF38B, PRPF6, PRPF8, PRR13, PRSS8, PSAP, PSAT1, PSEN1, PSENEN, PSIP1, PSMA2, PSMA3, PSMA4, PSMA5, PSMA7, PSMB1, PSMB2, PSMB3, PSMB4, PSMB6, PSMC1, PSMC2, PSMC5, PSMC6, PSMD1, PSMD10, PSMD11, PSMD12, PSMD13, PSMD14, PSMD2, PSMD3, PSMD7, PSME1, PSME2, PSME4, PSMF1, PSMG2, PSPH, PTBP1, PTCD3, PTGES2, PTGES3, PTGR1, PTK7, PTP4A2, PTPMT1, PTPN12, PTPN13, PTS, PTTG1, PTTG1IP, PUM3, PUS7, PWP1, PXDN, PYM1, QKI, QRICH1, R3HDM4, RAB10, RAB11A, RAB11B, RAB11FIP4, RAB14, RAB1A, RAB1B, RAB2A, RAB34, RAB5A, RAB5B, RAB8A, RABAC1, RABEP1, RABGGTB, RABL6, RAC3, RACGAP1, RAD1, RAD23A, RAD23B, RAD51C, RAE1, RAI14, RALA, RALBP1, RALY, RAN, RANBP1, RANBP2, RANGRF, RAP1B, RAP2C, RARS1, RARS2, RBBP4, RBBP6, RBBP8, RBM12, RBM17, RBM22, RBM23, RBM25, RBM28, RBM3, RBM34, RBM38, RBM42, RBMS1, RBMX, RBMX2, RBPMS, RCN2, RDH11, RECQL, RER1, RERE, REXO2, RFC1, RFC2, RFC3, RFWD3, RFXANK, RGS5, RHEB, RHNO1, RHOA, RHOU, RIDA, RIMKLB, RIOK2, RMND5A, RNF10, RNF11, RNF114, RNF130, RNF138, RNF2, RNF220, RNF4, RNF5, RNF7, RNF8, RNPEP, RNPS1, ROMO1, RPA2, RPA3, RPAP3, RPF1, RPF2, RPL10A, RPL11, RPL12, RPL13A, RPL18, RPL18A, RPL22, RPL22L1, RPL23, RPL23A, RPL24, RPL27A, RPL3, RPL30, RPL31, RPL35, RPL35A, RPL36, RPL37, RPL38, RPL39, RPL39L, RPL4, RPL41, RPL7, RPL7A, RPLP1, RPLP2, RPN1, RPN2, RPS10, RPS11, RPS12, RPS13, RPS14, RPS15A, RPS16, RPS18, RPS19BP1, RPS2, RPS21, RPS23, RPS25, RPS27, RPS27L, RPS28, RPS3, RPS3A, RPS4X, RPS5, RPS7, RPS8, RRAS2, RRM1, RRM2, RRP36, RRP7A, RRP9, RSL1D1, RSL24D1, RSRC1, RSRC2, RSU1, RTCB, RUFY1, RUVBL2, RWDD1, S100A10, S100A11, S100A6, SAAL1, SACK1D, SACM1L, SAFB, SAFB2, SALL4, SAMM50, SARNP, SART1, SART3, SBDS, SC5D, SCAF11, SCAMP3, SCD, SCGB3A2, SCO1, SCP2, SCRN1, SDC2, SDC4, SDCBP, SDHA, SDHD, SEC11A, SEC11C, SEC13, SEC23A, SEC23B, SEC23IP, SEC61A1, SEC61B, SEC61G, SEC62, SEC63, SEH1L, SEMA4C, SENP2, SENP3, SENP6, SEPHS1, SERINC1, SERP1, SERPINB9, SESTD1, SETD3, SF3A1, SF3A2, SF3A3, SF3B3, SF3B4, SF3B6, SFPQ, SFRP2, SFT2D1, SFXN1, SGTA, SH3BGRL3, SH3GL1, SH3KBP1, SHMT2, SIRAL1, SIVA1, SLBP, SLC1A5, SLC20A1, SLC25A1, SLC25A11, SLC25A17, SLC25A24, SLC25A39, SLC25A5, SLC25A6, SLC2A3, SLC30A9, SLC35A5, SLC38A2, SLC39A1, SLC39A10, SLC39A14, SLC39A6, SLC39A7, SLC4A2, SLC7A5, SLC7A8, SLX1B, SMAD2, SMAD5, SMAGP, SMARCA5, SMARCC1, SMARCE1, SMC4, SMC6, SMG5, SMIM15, SMS, SNAI2, SND1, SNRNP200, SNRNP27, SNRNP40, SNRNP70, SNRPA1, SNRPB2, SNRPC, SNRPD1, SNRPD3, SNRPE, SNRPG, SNU13, SNX1, SNX12, SNX2, SNX3, SNX4, SOD2, SOX13, SP1, SPAG5, SPAG7, SPAG9, SPARC, SPC25, SPCS1, SPCS2, SPCS3, SPIN1, SPINT2, SPP1, SPPL2A, SPSB4, SPTBN1, SPTLC1, SQLE, SQSTM1, SREBF2, SREK1, SRF, SRM, SRP54, SRP68, SRP72, SRPK1, SRRD, SRRM1, SRRT, SRSF1, SRSF3, SRSF4, SRSF6, SRSF7, SRSF9, SSB, SSBP1, SSNA1, SSR1, SSR2, SSRP1, SSU72, ST13, STAMBP, STAU2, STK25, STMN1, STOML2, STRADB, STRAP, STUB1, STX7, STX8, STYXL1, SUB1, SUCLG1, SUMO2, SUPT16H, SUPT4H1, SUPT5H, SUPT6H, SUPV3L1, SURF4, SVBP, SYF2, SZRD1, TAB2, TACC3, TAF10, TAF15, TAF6, TAF9, TALDO1, TATDN1, TAX1BP3, TBC1D14, TBC1D7, TBCB, TBCD, TBPL1, TCEAL8, TCEAL9, TCF25, TCP1, TDG, TDP2, TECR, TENM3, TERF1, TEX10, TFAM, TFAP2C, TFDP1, TFG, TFRC, TGFBR1, THAP12, THOC1, THOC2, THOC6, THOC7, THOP1, THUMPD1, THUMPD3, TIA1, TIGAR, TIMELESS, TIMM10, TIMM13, TIMM17A, TIMM21, TIMM23, TIMM44, TIMM50, TIMM9, TIMP1, TIMP2, TIPIN, TIPRL, TK1, TKT, TLK1, TLN1, TM2D2, TM9SF3, TMA16, TMA7, TMBIM6, TMED10, TMED2, TMED3, TMED4, TMED7, TMEM109, TMEM123, TMEM126A, TMEM138, TMEM141, TMEM147, TMEM14C, TMEM165, TMEM167A, TMEM183A, TMEM208, TMEM219, TMEM230, TMEM237, TMEM248, TMEM256, TMEM259, TMEM33, TMEM50A, TMEM64, TMEM69, TMEM9, TMEM97, TMEM98, TMSB10, TMSB15A, TMSB4X, TMX1, TMX2, TNFRSF10B, TNFRSF21, TNNT1, TOM1L1, TOMM20, TOMM22, TOMM40, TOP1, TOP2A, TOR1A, TOX4, TP53BP2, TPM4, TPP2, TPR, TPX2, TRA2A, TRA2B, TRAF4, TRAF7, TRAFD1, TRAM1, TRAP1, TRAPPC3, TRIM24, TRIM27, TRIM28, TRIM33, TRIM37, TRIM71, TRIP10, TRIP13, TRIP6, TRNAU1AP, TRPC4AP, TSC22D1, TSG101, TSLIG3A, TSLIG3B, TSN, TSNAX, TSR2, TSR3, TSTD1, TTC1, TTC19, TTC9C, TTK, TTLL4, TTYH3, TUBA1A, TUBA1B, TUBB, TUBB2A, TUBB2B, TUBB3, TUBB4B, TUBG1, TUFM, TXN, TXN2, TXNDC9, TXNL4A, TXNRD1, TYMS, TYW3, UBA1, UBA2, UBA3, UBA6, UBE2A, UBE2D2, UBE2D3, UBE2E2, UBE2G2, UBE2I, UBE2K, UBE2N, UBE2Q1, UBE2S, UBE2T, UBE2V2, UBE2Z, UBE3C, UBE4B, UBFD1, UBL7, UBLCP1, UBQLN1, UBQLN4, UBR5, UBTD2, UBTF, UBXN4, UCK2, UFC1, UFM1, UGDH, UHRF2, UQCC1, UQCC2, UQCR11, UQCRC1, UQCRH, UQCRQ, URI1, USF1, USP1, USP14, USP15, USP22, USP39, USP7, USP8, USP9X, UTP11, UTP14A, UTP18, UTP4, UTP6, UXT, VAMP3, VAMP8, VANGL2, VARS1, VASP, VAT1, VAT1L, VCAN, VCP, VDAC1, VDAC3, VEZF1, VIM, VKORC1, VPS25, VPS26A, VPS28, VPS41, VRK1, VTA1, VTI1B, WASF2, WBP11, WBP2, WDHD1, WDR1, WDR3, WDR33, WDR43, WDR45B, WDR46, WDR48, WDR59, WDR6, WDR75, WDR77, WDR82, WDR83OS, WEE1, WIPI2, WLS, WNK1, WTAP, XPNPEP1, XPO5, XPO7, XPOT, XRCC5, XRN2, XTBD1, YAP1, YBX1, YBX3, YEATS4, YES1, YIF1B, YIPF3, YIPF5, YTHDF1, YTHDF2, YTHDF3, YWHAB, YWHAE, YWHAQ, ZBED5, ZC3H15, ZC3H7A, ZCCHC10, ZCCHC9, ZCRB1, ZDHHC16, ZDHHC3, ZDHHC6, ZFAND1, ZFAND3, ZFAND5, ZFAND6, ZFP42, ZFR, ZNF143, ZNF286A, ZNF3, ZNF326, ZNF511, ZNF589, ZNF593, ZNF664, ZNHIT1, ZNHIT3, ZPR1, ZRANB2, ZYX
Column: pone.0233582.s001.xlsx-External_control_exons-gene_name
Caption: and/or analysed during the current study can be found in the S1 File and **S1 Data**  (XLSX)  Click here for additional data file

Genes (646): AASDH, ABCA5, ABCB6, ABCB8, ABI1, ACAD10, ACAN, ACER3, ACIN1, ACSF3, ACTG2, ACTN1, ACTR1A, ADAM15, ADAM23, ADAMTS17, ADAMTS20, ADAMTSL4, ADD3, ADGRB2, ADGRD1, ADGRG1, AGRN, AHR, AIM2, AKAP9, AKR7L, ALG8, ALKBH3, ALOX12B, ALOX15, ALPL, AMPD2, ANKDD1A, ANKRD29, ANO10, ANO5, AP1B1, AP1G1, AP1G2, AP4M1, APBB3, ARAP2, ARFGAP2, ARHGAP29, ARHGAP33, ARHGAP44, ARHGEF11, ARHGEF33, ARID3B, ARL13B, ASL, ASPH, ASS1, ATG4B, ATL2, ATP13A3, ATP2C1, ATP6V1B1, ATP7A, ATR, ATXN3, AURKA, AZIN2, BACH2, BAG6, BCLAF1, BECN1, BLTP1, BMPR1B, BPTF, BRAF, C14orf93, C2, C2CD5, C3orf18, C4orf50, CACNB3, CAMSAP1, CAMTA1, CARM1, CARS1, CASK, CAST, CASZ1, CC2D1B, CCDC102B, CCDC15, CCDC150, CCDC169-SOHLH2, CCDC17, CCDC33, CCDC74A, CCDC91, CCHCR1, CCNB1IP1, CCNG1, CCT6B, CD151, CD47, CD74, CDC25B, CDC45, CDHR3, CDK10, CDK12, CDS1, CELSR1, CENPL, CENPU, CEP15, CEP57L1, CEP63, CERS2, CFAP210, CFAP57, CFAP65, CFAP70, CFAP95, CFTR, CGNL1, CHD2, CHKA, CLCN6, CLEC16A, CLIP1, CLVS1, CNDP2, CNGA1, CNTN4, CNTNAP3B, COL13A1, COL2A1, COL4A5, COL6A3, COL9A2, COL9A3, COMMD4, COPZ2, CPEB2, CPEB3, CPNE1, CRHR1, CRIP3, CSF1R, CTNNA1, CTNNB1, CTNND1, CXADR, DAB2, DAGLA, DAPK1, DCUN1D4, DDX3X, DENND1C, DENND6A, DGKD, DLG3, DLGAP1, DLGAP5, DMKN, DNAH14, DNAJC16, DNAJC6, DNM1, DNM1L, DNM2, DPH5, DPY19L3, DRAM2, DRC7, DSCC1, DUOX1, EBNA1BP2, ECSIT, EDEM2, EEF1D, EFCAB12, EFCAB6, EFHC1, EGF, EHMT1, EIF4G3, ELN, ELOVL1, ELP2, EMC10, EML1, ENO3, EPB41L3, EPHA8, EPS8L1, ERCC2, ESPN, ESRP2, EXOSC9, EZH2, FAM13A, FAM76B, FANCA, FANCC, FANCI, FBN3, FBRSL1, FBXO24, FDPS, FES, FEZ2, FGFR2, FGFR3, FGGY, FHIP1B, FHOD1, FLACC1, FLNA, FOXRED1, FRMD1, FRMD4B, FSTL4, FUT8, FXR1, GABPB1, GABRD, GABRP, GALNT6, GANC, GAS6, GCAT, GDPD1, GFPT2, GGT1, GGT5, GKAP1, GOLGA8B, GPSM2, GRIK4, GRK4, GSN, GTPBP1, GUF1, HDAC5, HDAC7, HDC, HDHD2, HDLBP, HECTD4, HEPH, HERC4, HLA-B, HLCS, HMCN1, HMGCL, HMGN3, HNRNPA3, HNRNPDL, HOOK2, HOOK3, HPSE2, HSD3B7, HYOU1, IDH3G, IFI16, IFT122, IL17RA, IL1R1, IMPDH2, ING4, INPP5F, INPP5J, INTS12, INVS, IRF3, ITFG2, ITGAV, ITGB6, ITIH5, ITPA, IZUMO1, IZUMO4, JAG2, KANK2, KANSL2, KCNH3, KCTD19, KCTD3, KIAA1755, KIF13A, KIF19, KIF23, KLC1, KLF8, KLHL3, KLKB1, KPTN, L3MBTL2, LARP7, LAS1L, LIMS2, LIPH, LLGL2, LOXL3, LPIN1, LRRC23, LRRC37A2, LRRC43, LRRC63, LRRFIP1, LSM14A, LSS, LUC7L, M1AP, MACROH2A1, MAGI1, MAGI3, MAMDC4, MAP4K2, MAP4K3, MAP4K4, MAP7, MAPK10, MAPK6, MAPKAP1, MARK3, MATR3, MBD1, MBNL1, MCM3, MED15, MEIOB, MELK, METTL2B, METTL3, MFN1, MFNG, MGAM, MIB1, MIB2, MICAL3, MID1, MKI67, MLH1, MMS19, MOB1B, MPDZ, MRO, MRPS15, MSI2, MTMR14, MTMR6, MYL10, MYO19, MYO1B, MYOF, N4BP2, NAA25, NAAA, NAALAD2, NADK, NANOGP8, NAP1L1, NAXD, NBN, NBPF12, NCF2, NDC1, NDUFS1, NEK6, NELL1, NGLY1, NIPA2, NME1, NPM2, NR1H3, NRCAM, NRP2, NRXN2, NSMAF, NSRP1, NSUN4, NSUN6, NT5C2, NTAQ1, NTM, NUB1, NUP153, NUP54, OARD1, OSBPL10, PACRGL, PAM, PARP12, PATL1, PC, PDE9A, PDPR, PDSS2, PER3, PEX5, PFKM, PGAP2, PHF14, PHF21B, PHF3, PHYHD1, PI4KB, PIEZO2, PIGQ, PIK3C3, PIWIL4, PJA2, PKP4, PLAA, PLAGL1, PLCG2, PLXNB3, PNPLA5, PNPLA7, POGZ, POLG, POLI, POMT2, PPARG, PPFIBP1, PPP1R12C, PRDM11, PRKCD, PRMT7, PRORP, PRPSAP2, PRSS16, PRSS50, PRTG, PSMB7, PSMD6, PSTPIP2, PTCH1, PTGES3L-AARSD1, PTK2, PTPN4, PTPN5, PTPRA, RAB27A, RAD17, RALGAPA1, RANBP17, RANBP3, RANBP3L, RBFOX2, RBM41, RBM6, RBPMS2, RBSN, RCC2, RCOR2, RELL2, RFC5, RHOC, RHOT2, RIC8B, RNF212B, RNF216, RNF32, RNH1, ROBO3, RPE, RPL10, RPL17, RPLP0, RPS19, RPS24, RPTOR, RRP12, RSAD1, RSPH1, RTN4, RUFY2, RUNX2, RYR3, S100PBP, SAMD14, SAMD3, SCAMP1, SCAMP5, SCNN1A, SCRIB, SDAD1, SEC24C, SEC31A, SEL1L3, SEMA4A, SERPINB6, SETD5, SFXN5, SGCB, SGCG, SH3BP2, SH3YL1, SHARPIN, SIPA1L1, SIPA1L3, SLC12A5, SLC20A2, SLC22A17, SLC25A19, SLC29A1, SLC35A3, SLC35D4, SLC37A3, SLC4A7, SLC8A3, SLC9C1, SLFN13, SLTM, SMARCD1, SMG1, SMG7, SMUG1, SMURF2, SNCAIP, SNRPA, SNRPN, SNTG2, SNX15, SNX19, SNX30, SNX5, SP2, SPAG17, SPOCD1, SRRM2, SS18, SSBP2, SSBP4, SSUH2, SSX2IP, ST3GAL4, ST7L, ST8SIA5, STAB1, STAM, STAMBPL1, STARD9, STAT6, STIM1, STK38L, STON1-GTF2A1L, STRBP, STXBP5L, SUCLA2, SUCO, SUGP2, SULF2, SUN1, SVIL, SYTL2, TAF1, TAF1D, TANGO2, TARBP2, TARS2, TBC1D1, TBC1D10B, TBC1D23, TBC1D4, TCEA3, TCF12, TCOF1, TDRD1, TDRD5, TEP1, TEX26, THRAP3, THYN1, TIAL1, TIE1, TLE1, TM7SF3, TMC6, TMEM116, TMEM126B, TMEM184B, TMEM67, TMEM82, TMOD4, TNRC6A, TOGARAM2, TPGS2, TPM2, TPM3, TRABD, TRAPPC10, TRPT1, TRPV1, TSNAXIP1, TSPAN12, TTC17, TTC21A, TUBG2, TULP2, TUSC3, UAP1, UBE2E3, UBP1, UBR1, UBR4, UMPS, UPF3A, URB2, USP10, USP21, USP36, USP45, USPL1, VDR, VIT, VMP1, VPS13B, VPS37A, VSIG10, WARS1, WDR27, WDR41, WDR74, WNK4, WRAP73, WWC1, XPNPEP3, XPO6, YKT6, ZBTB35, ZC3H13, ZC3H14, ZFAND4, ZFAT, ZMAT1, ZNF185, ZNF207, ZNF384, ZNF438, ZNF559, ZNF559-ZNF177, ZNF615, ZNF618, ZNF667, ZNF692, ZNG1F
Column: pone.0233582.s001.xlsx-Internal_control_exons-Internal_controls_for_genes_with_increased_SE_in_patients
Caption: and/or analysed during the current study can be found in the S1 File and **S1 Data**  (XLSX)  Click here for additional data file

Paper: PMC7394406 (part 1 of 2)
